Paper: PMC12150332
Source: Rummagene, which extracts columns of genes from supplementary tables. Genes are given as human symbols even where the study used another organism, and not in the table's order.

Column: pr5c00221_si_002.xlsx-Exp5_ContradictoryProteins-Gene_Name
Genes (101): ACAP1, ADGRG6, ADH5, AFM, AGT, AHSG, AMBP, ANXA3, ARHGDIA, ATIC, ATRN, BLMH, BMP1, BRK1, BTD, C3, C4A, C4B, C4BPA, C4BPB, C5, C6, C8A, C8B, C8G, CFP, CMPK1, CORO1A, CPB2, CYCS, DBH, EIF4EBP1, ENG, F10, F11R, FCN3, FGB, FGG, GALNT2, GC, GKN1, GNG11, GOLM1, GSS, GSTO1, HMBOX1, IGF2, IGFBP3, IGFBP5, IL1R2, ITIH1, ITIH2, L2HGDH, LBX2, LCAT, LDHA, LMAN2, LPA, MAPRE1, MCAM, MRPS34, MSN, NAGPA, NCAM1, NEDD8, NEO1, NHERF1, NME1, PGLYRP2, PI16, PSMA1, PSMB10, PSMB4, PSMB8, PSMB9, PTK7, RANBP1, ROBO4, SBSN, SCRN1, SERPINA5, SERPINA6, SERPINB1, SERPINC1, SERPINF1, SERPINF2, SERPING1, SOD2, STOM, TALDO1, TBCA, TF, TMLHE, TMSB10, TP53I3, TPM4, TSC22D2, TYMP, UBE2F, USP14, VASP
